Paper: PMC6853929
Gene lists read by software from the paper's tables and supplementary files (Rummagene). Names were converted to human gene symbols, whatever the organism studied; row order is not kept.

Column: 41598_2019_53048_MOESM2_ESM.xlsx-Supplementary_Table_2-Supplementary_Table_2_Differential_expressed_genes_between_KIRC_SdA_G1_and_KIRC_SdA_G2
Caption: There are much less miRNAs (**1**)  Supplementary Tables 1-5
Genes (601): ABCG2, ABO, ABTB3, ACHE, ACTN2, ADAM12, ADAMTS14, ADCYAP1, ADD2, ADGRB2, ADGRE1, ADORA1, AGTR1, AICDA, AIM2, AKR1B10, ALB, ALDH6A1, ALPI, AMZ1, ANKRD2, ANLN, ANO3, AP3B2, APBA2, APCDD1L, APLP1, APOB, APOC1, APOC2, APOH, APOL1, APOLD1, AQP9, ARPP21, ARSI, ASGR1, ASGR2, ATG9B, ATP13A4, ATP1A3, ATP6V0D2, ATP6V1B1, ATP8B3, AURKA, AURKB, AVPR1A, B3GALT5, B4GALNT1, B4GALNT4, BAAT, BASP1, BCAN, BCHE, BEND6, BIRC5, BMPER, BMPR1B, BSPRY, BTNL9, BUB1, C11orf86, C19orf33, C1QL1, C1QTNF12, C1R, C1S, C5orf46, CA3, CA4, CACNA2D4, CADM3, CAMK2N2, CAPN11, CARD11, CARD14, CAVIN2, CBLC, CBLN1, CCDC74A, CCDC91, CCL19, CCL20, CCN5, CCNB1, CCNB2, CCNE1, CCNO, CCSER1, CD300LG, CD36, CD7, CD70, CD79A, CDC20, CDC25C, CDCA3, CDCA8, CDH3, CDKN2A, CDKN3, CELSR3, CEMIP, CENPA, CENPF, CENPM, CEP55, CERCAM, CHGB, CHI3L2, CHRDL1, CHRDL2, CHRM3, CILP, CLCNKB, CLIC3, CLIC6, CLMB, CLMP, CLSTN2, CNFN, CNTN3, COL10A1, COL11A1, COL19A1, COL1A1, COL22A1, COL25A1, COL7A1, COL8A2, COLGALT2, COMP, CORO6, CP, CPA4, CPN2, CPNE7, CPS1, CPXM1, CRABP2, CRYGS, CTHRC1, CTSG, CTSV, CTXN1, CXCL1, CXCL13, CXCL5, CXCL6, CYP17A1, CYP1B1, CYP2C9, CYP4A11, CYP4F12, CYP4F3, CYP8B1, DACT2, DERL3, DGKH, DGKI, DISP2, DLGAP5, DLK2, DLX4, DNAAF3, DNAJB13, DNAJC12, DNASE1L3, DNER, DRC7, DUSP15, DUSP23, DUSP9, ECE2, ECRG4, EDNRB, EFNA5, ELAPOR1, EMCN, EME1, EML6, ENAM, EPHA10, EPHB2, EPO, EPS8L1, EPS8L3, ERP27, EYA1, F11, F12, F2, F2RL3, FABP4, FABP6, FAM78B, FAM90A1, FBN2, FCHO1, FCRL5, FGA, FGB, FGG, FKBP10, FKBP11, FLNC, FNDC4, FOSB, FOXM1, FOXP3, FREM1, FRMD3, FST, FZD2, G0S2, G6PC1, GABRB2, GAD1, GALNT15, GCOM1, GFAP, GFPT2, GJB2, GNG4, GOLGA7B, GPR15LG, GPR35, GPRC5A, GRIK3, GRIK4, GRIN2D, GTSE1, GXYLT2, GYG2, H2AC18, HAMP, HAO2, HCAR2, HDC, HJURP, HMGA1, HMGCLL1, HMMR, HP, HPD, HS6ST3, HSD11B2, IGDCC4, IGF2, IGF2BP2, IGF2BP3, IGFBP1, IL1R2, IL20RB, IL33R, IL6, INHBE, INPP5J, INSYN1, IQGAP3, IQSEC3, IRF6, ISLR, ITGB6, ITIH3, ITIH4, ITPKA, JCHAIN, JPT1, KCNN4, KCNS1, KCTD4, KDELR3, KIF14, KIF18B, KIF20A, KIF2C, KIF4A, KIT, KLC3, KLHDC7B, KLHL4, KMO, KRT17, KRT19, KRT80, L1CAM, LAMB3, LAMP5, LBP, LEF1, LEFTY1, LENG9, LGALS1, LGALS12, LIN7A, LMTK3, LOX, LOXHD1, LOXL1, LRG1, LRRC15, LRRC39, LRRC46, LRRN4, LRRN4CL, LUM, LYPD1, LYPD3, MACROD2, MAGED4, MAGED4B, MANEAL, MAP7D2, MAPK8IP2, MAT1A, MATN3, MCOLN3, MDFI, MDK, MEI1, MELTF, METRN, METTL24, MFAP2, MFAP4, MFSD2A, MISP, MLLT11, MMP1, MMP17, MMP7, MMP9, MOCOS, MSC, MSX2, MT1A, MT1E, MT1F, MT1G, MT1H, MT1X, MT2A, MT3, MTTP, MUC12, MUC20, MVK, MXRA8, MYBL2, MYH8, MYRIP, MZB1, MZT2A, NBL1, NCAM1, NDRG4, NEB, NECTIN4, NEFH, NEIL3, NEK2, NICOL1, NKAIN1, NKAIN4, NMB, NPC1L1, NPR3, NR4A1, NSG1, NTN1, NUF2, NUPR1, OLFM2, OTUD7A, OVOL1, P3H3, P4HA3, PACRG, PADI1, PAH, PANX2, PCBP3, PCDHA1, PCOLCE, PCSK1, PCSK1N, PDE2A, PDGFRL, PDPN, PF4V1, PHLDA3, PI15, PI3, PIMREG, PITX2, PKD1L1, PKMYT1, PKP3, PLA2G2D, PLAAT1, PLAU, PLCG2, PLG, PLK1, PLPP2, PLTP, PLXNB3, PMEL, PODNL1, PODXL2, POU2AF1, PPDPFL, PPM1E, PPP1R14B, PPP1R14D, PPP1R1A, PPP2R2C, PRAME, PRAP1, PROM2, PRR7, PRRX2, PSAT1, PSD, PTGDS, PTGES, PTK6, PTPRB, PTPRH, PTPRN, PTTG1, PTX3, PUSL1, PYCARD, PYCR1, QSOX1, RAB26, RAC3, RARRES1, RASL11B, REEP2, REEP6, REG1A, REG1B, RERGL, RFLNA, RGS5, RIN1, RNF152, ROR2, RPL22L1, RPL39, RPS28, RPS6KA6, RRM2, RTN4RL1, RUFY4, RUNDC3A, RUNX1T1, RYR2, S100A1, S100A11, S100A2, SAA1, SAA2, SAPCD2, SCG2, SCGN, SCN4A, SCTR, SEMA3B, SERPINA3, SERPINF1, SFN, SFRP4, SIM1, SKA1, SLC10A6, SLC12A8, SLC13A3, SLC16A6, SLC17A9, SLC18A2, SLC1A7, SLC22A12, SLC22A8, SLC26A7, SLC30A2, SLC34A1, SLC34A2, SLC38A5, SLC4A1, SLC4A3, SLC5A1, SLC5A4, SLC5A8, SLC6A18, SLC6A19, SLC9A3, SLPI, SMCO3, SMIM3, SMOC1, SNCG, SP5, SPEG, SPINK13, SPOCD1, SPOCK1, SPON1, SPON2, SRPX, SRPX2, SSC4D, SST, STEAP3, STRIP2, STUM, SUCNR1, SULT1A2, SV2B, SYBU, SYCE1L, SYN1, SYNC, SYT1, SYT12, TAFA2, TAL1, TCHH, TEDC2, TF, TFAP2A, TFPI2, TG, TGFBI, TGM1, THSD7B, TICRR, TIMP1, TK1, TLCD1, TLL1, TMEM150C, TMEM158, TMEM255A, TMEM38A, TMEM45A, TMEM92, TNFRSF18, TNFRSF6B, TNN, TOX3, TPSG1, TPX2, TRABD2A, TREM1, TREX2, TRIB3, TRIM29, TRIM46, TRIM54, TRNP1, TROAP, TRPM3, TSKU, TSPAN5, TSPAN7, TTLL6, TUBA3D, TUBA3E, TUBB3, UBE2C, UBE2QL1, UBE2S, UCHL1, UGT1A10, UGT1A3, UNC13A, UNC5A, UNC5D, VIL1, VIPR1, VSIG2, VTN, VXN, WDR62, WIPF3, WNT10A, WT1, XK, ZBED2, ZBTB7C, ZFHX4, ZNF296, ZNF365, ZNF366, ZNF541, ZNF593, ZNF727
